Paper: PMC11729889
Source: Rummagene, which extracts columns of genes from supplementary tables. Genes are given as human symbols even where the study used another organism, and not in the table's order.

Column: 41467_2024_54860_MOESM3_ESM.xlsx-Sheet1-Activated_gene
Genes (176): DBN1, SHANK1, TCFL5, WDR27, PDZD8, CTH, RPS12, KIZ, P3H1, TMX4, TSPOAP1, ATP7B, ZNF683, FOSL1, CFD, AEBP1, KIF27, SCCPDH, KLHL15, PLD6, C16orf54, RPS3A, FAM117A, FOSB, DENND10, PCBP3, GMCL1, TMEM9, CD320, UHRF2, SYNGR1, RASGRP2, ATP8B3, SEMA6C, DIPK1B, RGS3, DMTN, NUCB2, AQP3, DYRK3, FSTL3, ZBED4, CDCA7L, CARNS1, VAMP1, YPEL1, RGS9BP, SLC25A42, TMEM120B, TSC22D3, IFT122, GAB2, SLC39A3, BDH1, STMN3, RPS15A, MIF4GD, KATNB1, ODC1, PALM, INSR, DYNC2I1, NRTN, MYO15B, LTBP4, ARMC5, MTURN, BCL2, RAB5B, CHRNB1, NR4A2, EGFL7, COL23A1, CACNA2D4, MAN1A1, TFDP2, PTGDS, RUNX1, CFAP119, CLEC11A, KLHL23, BAIAP2L2, FGFRL1, RPL18A, ST3GAL4, SOX12, CST7, ADGRB1, ZNF395, LAMB2, ISYNA1, TBL1X, GZMM, MAP1A, SLC16A1, VAV3, NOP53, UBE2QL1, SUPT3H, ARHGEF19, RPL23A, SERTAD2, HSD11B1L, ODAD1, RARG, CDK6, C19orf81, GPT2, TEX30, EBPL, ICAM2, AZU1, NPW, TOP1MT, WFIKKN1, ANKS6, CD244, PLAGL1, CALR, OSBPL5, H1-0, WT1, QPCTL, QSOX2, TUBB6, PROC, NTNG2, PPP1R14A, ACP4, MTCL1, FYN, ODAD4, SPATA24, MLC1, VEGFA, P4HB, SLC22A31, PER1, ZBTB16, ZNF251, GNG13, VPS13A, MYLIP, ITGB4, OGFOD2, SPATC1L, MORN3, CEBPE, MACROD1, NANOS1, ADGRG3, MEX3B, PLA2G6, RPP40, HIVEP2, PRDM11, PRF1, ZNF114, EPHB3, ANKRD28, HBEGF, CDR2L, HMBS, NNMT, ADGRG1, KCNK5, SLC25A37, DIXDC1, MEGF6, PLTP, MYADM, KIF9, SLC25A53, XBP1, RPL9, PPT2

Column: 41467_2024_54860_MOESM3_ESM.xlsx-Sheet1-Repressed_gene
Genes (266): GNGT2, PKM, BIRC3, PLXNB2, GALNT6, SLC31A1, FGD6, PIK3R6, BHLHE41, IFNGR1, LAMA5, SBNO2, PTK2, PLK2, CPQ, CTSH, PLEKHO2, OSTM1, ABHD6, KIF13B, RASGEF1B, ST8SIA6, HELZ2, TRIM69, PCGF5, TPSAB1, MAPK13, PRKCH, ECE1, ACTR3, LXN, CDC42EP2, GDF15, MYBPC3, ETV5, PLIN2, ZFYVE16, CCRL2, PLD2, CDC42EP1, TNS3, CD80, CD180, TCIRG1, LGMN, C11orf24, TBC1D2, FTH1, SLC6A6, COL26A1, GK, CPED1, PI4K2A, VDR, MAN1C1, SLC11A2, RASSF3, SERTAD1, DAG1, ABHD12, NAMPT, CDH23, TIMP3, PSEN2, SERPINB6, TNNI2, CCL2, SCO2, IL1RN, VASH1, FN3K, PLBD2, RPP25, SELPLG, PLXDC1, TIFAB, CSTB, ANXA5, STEAP3, EOGT, IFNAR1, UNC93B1, CPNE8, TP53I3, GSR, UCP2, ULK2, OSBPL11, UBXN10, S100A4, RFESD, SLC16A3, PLCB2, ZFP36L1, SH3BGRL3, NIBAN2, GADD45G, CSK, SERPINB9, CTTN, PER3, BBS12, KCNH2, VAV1, SMKR1, DENND6B, RAB34, BMAL1, HSPA2, PTGS1, SLC25A13, NADK, TYROBP, PAX8, ASAH1, PTPN6, PNPLA6, NQO1, FERMT3, SGK1, ARAP1, CLCN4, CRK, ID2, JUNB, GCLC, SERTAD3, M6PR, HES1, KCTD7, ICAM1, PPM1H, HSPH1, SIPA1, KANK2, TNIP1, GLMP, RRAS, MGLL, ATP6V0D1, RGL1, PLAT, TTYH3, ABHD8, HLA-DMA, S100A6, CHCHD10, HSD17B14, ZNF44, BLVRB, PSAP, ARHGAP4, STX7, SPSB1, PAK1, CAST, TRIM36, SKAP2, GPR35, ASIC4, CA2, PDXK, RIT1, TXNRD1, DRAM1, NAGK, KIAA0513, LGALS3, SQSTM1, HLA-C, C1S, AMDHD2, SKIL, NFKB2, LPXN, ZSWIM3, DYNLT5, ACSF2, GPR84, ESRRA, SOAT1, MGAT1, MYO5A, GPD2, SPECC1, ANXA2, PLSCR4, RNF13, RPS6KA5, HPGD, TIGAR, KREMEN1, UFSP1, PGAP4, ADORA3, DCBLD2, STAC, VPS37C, TMEM138, PLEKHF1, RGS10, AP1S2, CCDC92, SRXN1, LAPTM5, ALDH5A1, SRC, BMERB1, GM2A, CTSB, NPC1, ABCA3, PFKFB4, PLXNA1, SMPD1, EHD4, PLGRKT, NAGA, LACC1, TSPAN14, AVPI1, LACTB, NDFIP1, NUDT16, RILP, MICAL1, NCEH1, SAT1, SPI1, SMAD7, MNMIP1, GPC1, SOD2, ARFRP1, ARL8A, PIK3AP1, SPHK1, PTGIR, ARPC1B, TMC6, SDCBP, SPRED1, HIP1, NINJ1, CYRIA, IL4I1, CYTH4, FCMR, SLC17A5, KCNQ1, PIK3R3, ELOVL7, PPM1N, MOB3C, WDR91, MELTF, SH3BP2, BRI3, TXN, PCTP, BCL3, RPS6KA2, TGM2, CAVIN2, GPX4, IDH1

Column: 41467_2024_54860_MOESM7_ESM.xlsx-Fig_3k-Unnamed_1
Genes (5): C5, C6, C4A, C3, C2

Column: 41467_2024_54860_MOESM7_ESM.xlsx-Fig_S7b-Fig_S7b
Genes (8): JUNB, LPXN, LAPTM5, GK, M6PR, SPI1, ETV5, PER3
